Paper: PMC7973573
Gene lists read by software from the paper's tables and supplementary files (Rummagene). Names were converted to human gene symbols, whatever the organism studied; row order is not kept.

Column: 41598_2021_Article_85872.nxml--Function
Caption: to intestinal response to different environmental or dietary challenges was selected according to the bibliography1**3**  Summary of the bibliography used for the selection of the genes included in the panel and a brief description of their main functionBarrier functionFABP2FABP6JAM2JAM3MUC13MUC2OCLNTJP1TJP2Digestive hormoneImmune responseAvBD6AvBD9HSPA4IFNGIL10IL18IL1βIL22IL4IL8NOS2PTGESTLR2TLR4TNFaMetabolismEIF4EBP1mTORRPS6KB1Nutrient transportSLC1A1SLC1A4SLC2A2SLC34A2SLC3A1SLC5A1SLC7A7VDROxidationHIF1AHMOX2SOD1XDHReference geneNDUFAYWHAZ
Genes (35): SLC7A7, SLC1A4, XDH, MUC2, YWHAZ, FABP6, JAM2, JAM3, IL22, EIF4EBP1, HMOX2, SLC1A1, NOS2, FABP2, SLC3A1, TJP1, IL18, CXCL8, TJP2, HIF1A, IL10, MUC13, SLC34A2, TLR4, SLC5A1, PTGES, VDR, OCLN, IFNG, IL4, SOD1, TLR2, SLC2A2, RPS6KB1, HSPA4
